Source: Rummagene, which extracts columns of genes from supplementary tables. Genes are given as human symbols even where the study used another organism, and not in the table's order.

Genes (10): SNAI2, COL5A1, COL6A2, COL11A1, POSTN, LOX, THBS2, AEBP1, TIMP3, VCAN
Column: v1.xml-Table_1-GeneSymbol

Paper: PMC3946428
